Paper: PMC12743421
Source: Rummagene, which extracts columns of genes from supplementary tables. Genes are given as human symbols even where the study used another organism, and not in the table's order.

Column: mmc1.pdf-3-Antibodies_for_Immunofluorescence
Genes (9): OTUD4, SLC2A1, TRIP12, SLC2A4, ATP1A1, ITGB1, TP53, CDKN2A, CDK4

Column: mmc1.pdf-4-Gene_name
Genes (12): CDK4, CCL2, SERPINE1, MMP19, CXCL8, CXCL1, TIMP1, MMP14, CCN2, ADAMTS4, PPIA, IL6
